Paper: PMC8660620
Source: Rummagene, which extracts columns of genes from supplementary tables. Genes are given as human symbols even where the study used another organism, and not in the table's order.

Column: aging-13-203711-s007.xlsx-Sheet1-Unnamed_1
Caption: skin samples. Overall, we observed that 65% genes covered deletions generally decreased the expression (**Supplementary Table 10**)
Genes (407): BUB1, RYR3, TBL1XR1, CDKAL1, PHACTR1, ELF3, HIPK2, SYN3, ADGRV1, HINT3, MTUS1, POLR2M, RHOH, SLC4A4, SLC2A10, AP1S3, TRIM77, MAN1A1, JCAD, RTN4, SETD5, CEP128, SASS6, INPP5D, RECQL5, HNRNPH1, RBPJ, PRDX1, TNIP2, KBTBD6, SGCZ, MRPL13, DOCK9, NNT, GLI3, NPC2, CREM, DOCK1, AOPEP, ZDHHC4, APBA1, ENG, LEO1, SACK1B, NELL1, PPP2R1A, FGF14, STX17, CAVIN1, APLF, ALDH1A1, IRAK1BP1, ADAMTS9, CACNA1E, CHST11, WDR86, RSBN1, CACNA2D3, ACOT11, RABEPK, ATP6V1A, VAV3, CFAP221, TOX, EIF4ENIF1, LOXL3, DCLK2, THRA, SGMS1, SHISAL1, PRRC2A, FHOD3, PRC1, PIBF1, BANF2, MTBP, RALGPS1, RALGPS2, HSD17B11, BMPER, SYTL5, SGK1, CSTF3, LDB2, EIF1, LMNB1, MAFF, BABAM2, AGAP1, TRIB2, FNDC1, WDR70, ADCYAP1R1, PIKFYVE, ABCC5, MTMR8, OSBPL1A, SFXN2, RNF13, ENOX1, UQCC6, CCDC66, EIF2B3, ELL3, SYT2, DHX29, PDE9A, MICALL1, ZFP64, ANKRD10, SLC1A2, NOLC1, CEP162, CSDE1, ABCF3, ZFP1, IL16, GALNTL5, NTN1, HSP90AB1, TAFA3, EIF2AK1, FLT1, GPR180, NMT2, THRB, RCAN2, RP9, ADCY5, DDIAS, BTG4, CDH18, COMMD6, HIBCH, CDH23, CORO2A, ALOX15B, ATG4C, NUP98, DNAJC7, KIF27, OXSM, NUP214, MAGED1, SYT9, AP3M2, RNF157, TRRAP, NUP205, ZBTB7C, BICC1, CPN1, PAQR8, RBM14, ARK2C, ROR1, FZD5, GRAMD2B, KCNH2, CCDC91, HLX, BLM, BIRC6, SKAP2, SLC17A5, DHRS7B, SUSD4, TEX9, P3H1, MBD5, SLC39A8, EVC2, SYNPO2L, GIGYF2, SHISA4, ZNF618, MYO5C, SMCHD1, CHD1L, XRRA1, NALF1, SART3, TRMT6, TCP11L1, NEK1, DAB1, EIF6, GSTCD, CCL5, ATF6, ADGRA3, STX5, KIAA1217, STK32B, SLIT2, SERBP1, LHPP, OGDH, RAPGEF1, PKP2, CTDSPL, MDGA1, GREB1L, ALDH3A1, PABPC1, ALDH1L1, FSCN3, XPO7, DUS1L, PLEKHA5, ROS1, CNTN6, HSPA12B, MRPS33, SUCLG2, TBC1D8, LRRIQ1, KCTD16, ZNF260, GRIN2A, PPP2R2B, SORCS3, STAMBP, FAM114A1, LUZP1, GALNT16, TAF15, GPBP1L1, NCALD, DCAF10, S100PBP, PCLAF, SEC23IP, TAFA5, DENND1A, RALBP1, MICU2, TEX36, CCRL2, KLHL29, CLASP2, COLQ, PUM2, EML5, DDX5, SVIL, BTBD8, FGGY, RARA, TBC1D31, NFATC2, SPMIP9, TNRC18, MATN1, ISOC1, HJURP, CTBP2, CRACDL, OPRD1, VTCN1, HRH2, MAML3, PFDN1, GALNT13, FAR2, KIF16B, TEX14, EFNA5, ICAM2, CHMP3, TNS3, LRRC74A, RNF144B, CHD3, WWOX, DRC1, RASGRF2, SLC16A12, DAB2, SLC34A2, ADGRD1, ORC5, TUBB, UNC5C, MSH4, RAB1A, CRY2, LEMD1, APBB1IP, AUTS2, TCP11L2, CDC42SE2, DPP6, ZNF449, RRP12, PREP, TAFA1, MARCHF4, NBAS, MTMR12, RNF14, RBFOX1, MAPT, COLEC11, ZMYM2, TRPM3, PCDHAC2, SMYD3, AFF1, PDCD11, DLGAP2, TIFA, CFAP107, ERG, C10orf53, PTK7, CELF4, DNAJB14, EHBP1L1, NHLRC3, SPTLC2, FRRS1, SEPTIN6, HERC1, GABRR2, ZMAT4, ZNF385C, CHSY3, SERPINA1, ZC3H12B, LNX1, NANOG, GRIK4, LAPTM4A, FNTA, LPCAT1, USP35, SASH1, FOXP2, CSE1L, PRMT3, ZFHX3, HPSE2, CCDC149, ABCA1, TTC8, MACROH2A2, SPOCK3, GPI, YARS2, FUT8, ZSWIM5, TK2, EML4, TAGAP, PAK2, PCLO, CADPS2, WNT3, TTC3, TNXB, NUDT15, CASP8, TSHR, CLCN4, UBE3D, TIAM2, BSCL2, METAP1, DNAJC6, RPTOR, TSGA10, MDM2, PRSS55, ABCB8, XYLT1, STX12, PLSCR1, COG6, NOS1, RFTN2, TFF2, ATXN7L1, PRKN, AGPAT4, ZNF268, LMNA, OTOA, HGS, EXOC4, ANO3, EIF4G2, KIF26B, BRIP1, OXR1, KCNJ15, GLYCTK, C17orf75, DENND2A, VPS54, ZNF438, WHRN, LMO7, SOX6, RHOT1, TOPAZ1, GALNT9

Column: aging-13-203711-s004.xlsx-Sheet1-Unnamed_11
Caption: INS=167; INV=5. The distribution of these population-specific SVs was presented in Figure 4 and **Supplementary Table 7**
Genes (415): PCLO, VTCN1, FAR2, RP9, RBFOX1, CADPS2, PCLAF, MBD5, ERG, TRRAP, DDIAS, NBAS, NFATC2, RALGPS2, DLGAP1, TRMT6, NPC2, WHRN, OTOA, BTBD8, RASGRF2, RNF157, RALBP1, S100PBP, DNAJC7, SEC23IP, PUM2, CFAP107, ALDH1L1, ADCYAP1R1, KIF26B, ZC3H12B, MSH4, RAB1A, IL16, SUCLG2, TNPO2, ABCA1, OPRD1, HIBCH, LMNA, ANKRD10, SLC33A1, CCDC91, SLC34A2, PABPC1, RPTOR, HLX, LAPTM4A, SERBP1, HRH2, ACOT11, DPP6, SLC39A8, GALNT9, EIF6, GRIK4, P3H1, ZNF618, BUB1, OXR1, CEP162, ABCC5, HINT3, FHOD3, ZNF268, SGK1, CELF4, CCDC149, MARCHF4, ROR1, TBL1XR1, STAMBP, CRY2, ATP6V1A, CACNA1E, MDGA1, GLYCTK, EIF2AK1, ATG4C, ZNF260, TSGA10, LHPP, FLT1, LUZP1, FGF14, AGAP1, RAPGEF1, MATN1, CHSY3, HIPK2, HSP90AB1, DNAJC6, HSPA12B, SPTLC2, DENND2A, TNRC18, APBB1IP, ENG, TCP11L2, DDX5, TBC1D31, EIF1, ADGRV1, CPN1, XRRA1, SVIL, VAV3, SOX6, CHD1L, DAB1, PTK7, MDM2, LMNB1, CSTF3, CTBP2, SLC1A2, FGGY, CTDSPL, COG6, APBA1, RSBN1, TAF15, FRRS1, FOXO3, MICALL1, TEX36, PLAC8, FAM114A1, RNF14, SHISA4, RNF144B, PLEKHA5, MAN1A1, TAGAP, MTBP, SMYD3, RBM14, HERC1, PRC1, DUS1L, APLF, GALNT13, TK2, DNAJB14, OGDH, RYR3, TRPM3, NNT, BLM, SHISAL1, BRIP1, CCL5, PDE9A, PAK2, PCDHAC2, FSCN3, SPOCK3, TCP11L1, NELL1, GPI, EIF4ENIF1, ENOX1, TNS3, CLCN4, TAFA1, EHBP1L1, HPSE2, CCRL2, YARS2, NMT2, SPMIP9, CNTN6, ADAMTS9, PRDX1, CACNA2D3, ZMAT4, CRACDL, TNIP2, CLASP2, RECQL5, TRIM77, LEO1, COMMD6, NUP98, ELF3, SASH1, SYT9, MAFF, TEX14, ATF6, ELL3, SLC16A12, NOS1, KCNJ15, SUSD4, DLGAP2, MAML3, LRRC74A, LEMD1, TAFA5, TIAM2, ABCB8, KCTD16, SASS6, TOX, PSEN2, FNDC1, DAB2, PRMT3, PIKFYVE, METAP1, CFAP221, SORCS3, ARK2C, AFF1, CEP128, LOXL3, OSBPL1A, CAVIN1, EIF4G2, COLEC11, TNXB, ALDH1A1, SYT2, USP35, EFNA5, MRPL13, PRKN, LMO7, KCNH2, RTN4, STX12, PKP2, MICU2, SLC39A5, ZMYM2, GPR180, SYTL5, DRC1, PAQR8, ICAM2, BICC1, TRAPPC8, SETD5, PDCD11, NUP214, PIBF1, CNKSR3, ZFP1, NHLRC3, OXSM, HGS, CHST11, NEK1, MAPT, TOMM22, MRPS33, ALDH3A1, RARA, SLC17A5, SYN3, FNTA, UBE3D, SLIT2, FOXP2, DOCK9, ZNF438, CDC42SE2, TIFA, TTC3, NUP205, SGMS1, CSE1L, TEX9, AUTS2, CSDE1, ZFHX3, FUT8, COLQ, DHRS7B, ZBTB7C, RABEPK, BSCL2, HSD17B11, TINAG, SMCHD1, SEPTIN6, RFTN2, AGPAT4, XYLT1, TUBB, LPCAT1, PPP2R2B, MACROH2A2, C17orf75, XPO7, NOLC1, FZD5, EML5, CDH18, RBPJ, KIAA1217, RALGPS1, BMPER, CHD3, ROS1, PFDN1, KIF27, INPP5D, STK32B, NLGN1, TTC8, PHACTR1, ADCY5, SGCZ, ISOC1, MAGED1, MYO5C, ADGRD1, NANOG, UQCC6, DCLK2, SERPINA1, WNT3, NTN1, SYNPO2L, SART3, RHOH, PREP, ZNF385C, AP3M2, DHX29, NUDT15, GIGYF2, TSHR, ZNF449, ZDHHC4, PLSCR1, EML4, SKAP2, PRRC2A, LNX1, DCAF10, SLC2A10, WWOX, CORO2A, ALOX15B, JCAD, NALF1, GALNT16, NCALD, BANF2, RNF13, PPP2R1A, UNC5C, RCAN2, GABRR2, KLHL29, LDB2, TOPAZ1, MTUS1, AP1S3, EEF1A1, STX17, MTMR8, AOPEP, GRIN2A, WDR70, ATP5F1B, DOCK1, SFXN2, LRRIQ1, THRB, RRP12, THRA, EIF2B3, BTG4, ABCF3, GRAMD2B, CREM, GLI3, FMC1-LUC7L2, HJURP, TRIB2, RHOT1, CDH23, EVC2, GALNTL5, ORC5, TFF2, BIRC6, GSTCD, GREB1L, ATXN7L1, KBTBD6, EXOC4, CASP8, IRAK1BP1, MTMR12, ANO3, PRSS55, TBC1D8, GPBP1L1, STX5, SLC4A4, ZFP64, BABAM2, VPS54, ADGRA3, CDKAL1, ZSWIM5, HNRNPH1, CCDC66, DENND1A

Column: aging-13-203711-s006.xlsx-Sheet1-Unnamed_6
Caption: detected in the PCR products (Supplementary Figure 1), and further testified by Sanger sequencing. **Supplementary Table 9**
Genes (34): MAPK10, ZBTB7C, LEPR, EGFL6, FUT8, JAK1, GCNT1, MDM2, AKT3, EXTL2, PPARA, FOXO3, WNT3, GALNT16, LRP5, EIF4G2, GPC4, FA2H, CHST7, DAD1, GALNTL5, MMP17, WIF1, XYLT1, LMNB1, VTCN1, SRC, PLCB1, RPTOR, MTOR, CTBP2, OGT, ALG12, DHCR24

Column: aging-13-203711-s008.xlsx-Sheet1-Unnamed_1
Caption: of insertion, deletion or duplication were resulted in aberrant or differential splicing in transcripts (**Supplementary Table 11**)
Genes (74): DENND1A, PUM2, DHX29, MRPS33, CSDE1, AOPEP, RBPJ, ENG, PHACTR1, EML4, PLSCR1, DOCK9, LMNA, RPTOR, ABCB8, MAGED1, APBB1IP, CLASP2, ERG, FNDC1, SGCG, OXR1, SETD5, INPP5D, GPI, RP9, XPO7, HERC1, DOCK1, RNF13, NUP205, COG6, OXSM, TAF15, ENOX1, BIRC6, CDC42SE2, NEK1, ANKRD10, POMK, STX5, HGS, GGACT, MICU2, CCDC66, PSEN2, EIF2AK1, KIAA1217, LPCAT1, TBC1D8, CADPS2, SFXN2, CTDSPL, EIF2B3, RABGGTB, TTC3, RECQL5, CHD3, ADAMTS9, MBD5, SUCLG2, SLC17A5, EEF1A1, DAB2, TK2, PIKFYVE, CSTF3, BSCL2, BABAM2, CHD1L, TBC1D31, RNF14, MDM2, TRAPPC8
